Paper: PMC3251006
Gene lists read by software from the paper's tables and supplementary files (Rummagene). Names were converted to human gene symbols, whatever the organism studied; row order is not kept.

Column: 1471-2105-12-438-S4.XLSX-Sheet1-Unnamed_1
Caption: primary and metastatic cancer conditions across different cancer types. Out of these 239 genes, 1**4**  Additional file 4Comparison of Significant Genes Identified by CDEP, Meta-Profile and Meta-RankProd. List of genes that are differentially expressed consistently in metastatic cancer cells as identified by CDEP, Meta-Profile and Meta-RankProd from six data sets used  Click here for file
Genes (140): KIZ, SCRN1, SPARCL1, TXNIP, COL5A1, GUCY1A1, FHL1, GJA1, MDK, ALCAM, COL5A2, CXCL8, SERPINH1, NNMT, EPS8, IGFBP2, LOX, CNN3, CFHR1, GEM, CHI3L1, APOE, GUCY1B1, LAMB1, COL11A1, PCOLCE, HPGD, GALNT7, TIMP3, VEGFC, HBA1, AMIGO2, AKR1C1, SLC7A5, COL1A1, RAI14, SPARC, POSTN, CA2, SERPINA1, GPRC5A, APOC1, CHGB, CAV1, TAGLN, COL4A1, TM4SF1, SERPINE2, LGALS1, COL3A1, SPP1, THBS2, RARRES2, APOB, MAGEA2B, SELENOP, HBB, MAGEA4, TUSC3, HSPB1, CD24, PGC, VIM, VEGFA, CCN1, CTSK, GPX3, COL4A2, VCAN, COL6A3, TNC, COL10A1, HSPA2, SERPINA3, MARCKS, FABP4, FERMT2, RNF128, PRAME, NDN, CDH11, CRYAB, H2BC5, SERPINE1, BSG, MEST, PLOD2, RGS2, PEG10, AK4, MAGEA3, EFNB2, BMP2, AKAP12, BASP1, PLPP2, CYP1B1, FAP, CCL20, TGFBI, TNNT1, TIMP1, SGCE, ALDH1A1, TCN1, GNAS, APOD, PLAT, PROS1, SEMA3C, RARRES1, CPE, INHBB, PTHLH, SLC25A1, MAGEA12, COL1A2, H2BC21, TNFSF10, CP, CA9, PYGL, IGFBP3, CCN2, FGB, COL15A1, PLK2, MMP9, SLC26A2, H2AC6, GPNMB, LUM, CDKN2A, PFN2, AKR1B1, MYL9, STC1, SERPINF1, FN1, NID1

Column: 1471-2105-12-438-S4.XLSX-Sheet1-Unnamed_4
Genes (98): CCND2, CD9, PDZK1IP1, POU2AF1, SH3YL1, PLAAT4, WDR43, TAP1, ANXA3, RAB11A, RPS4Y1, CXCL10, EPCAM, C2CD2, SAA2, SFN, CLDN3, CXCL3, CCL5, IL32, PLAC8, MALL, GPD1L, LOXL1, SERPINB1, CD2, BST2, KRT23, DUSP5, VSNL1, ASS1, LSR, HLA-DQA1, NMU, IFI44L, LAMB2, CXCL11, GBP1, LCN2, CKB, KRT15, S100P, TSPAN8, DEFB1, KRT19, S100A2, TRIM29, ASNS, JCHAIN, TSNAX, TBC1D4, ROBO1, ARG2, TMEM97, UBD, CXCL1, TFF3, CD69, IFITM1, HOXA9, FCGBP, ADIRF, FGFBP1, CCND1, PSMB8, PSMB9, MX1, KRT13, TNFAIP2, CXCL2, ANXA4, NMI, CXCL9, IFIT1, HLA-DMA, SLPI, ISG15, FAM171A1, IDO1, FOS, SERPINB5, LYSET, TOMM20, PRSS3, UGT1A6, CXCL13, FGL2, JUNB, IFI27, ETHE1, TRIB2, CCL2, KLF5, PTGS2, PLA2G4A, NELL2, RBP1, ANXA1

Column: 1471-2105-12-438-S4.XLSX-Sheet1-Unnamed_10
Genes (1326): DAB2, SULT1A4, PRPF4, FABP5, CSNK1E, SHMT2, AHCYL1, UGT2B15, MTA1, CYP51A1, AQP3, ADRM1, BGN, IL1R1, SRRT, HP, PAPSS1, GAGE5, TRIM27, MMP11, SLC4A7, SIAH2, FES, CA9, INSIG1, FABP4, RNF185, TRIM52, NTS, MYBL2, USP14, ELL2, DLD, COASY, SLC17A7, DDX27, ZBTB43, HSPB1, MSLN, IRS2, EI24, EPHA1, MLF1, CDKN2C, PSMA1, AQP1, ATP6V1B2, UBE2S, SH2B2, MAPRE3, IL6R, MAN2A1, DNAJC7, NBPF10, C7, MAML1, SLC5A1, CAPN15, CCT3, ZFYVE9, ATP5MJ, ZBTB16, KAT2A, CTBP2, LARP1, MAPKAPK2, AKAP12, COA1, TIPRL, PGK1, CCL18, FAP, MAPK8IP2, HRAS, KCNQ3, COX6C, FOLR3, APOC3, TNFRSF1B, EZR, PPP2R5A, HPX, PLAT, RANBP1, SYNE2, GBE1, ALB, PPFIA1, CLDN18, PURA, ZNF207, NNMT, BLTP2, SERPINH1, DICER1, CLASRP, ATP6V1G1, PMAIP1, F2RL1, KCNK1, PDIA5, PSKH1, RPS26, CRISP3, ANXA2, CBLB, ANAPC7, NCBP2, FCER1G, CFDP1, GSK3B, ADAM15, PPP2R5B, HMGB2, RAD1, TMEM47, RPL6, H1-6, USP13, SMG1, GBP2, ZNHIT1, NUP58, KIF3A, UNG, GNL2, H2AZ1, SMPD2, RAN, ABHD2, UBE2V2, CCNB2, PLK2, GAGE2C, AP2S1, NOTCH3, RAB29, DKC1, ABLIM3, ACKR3, ZNF135, KDELR1, ENO1, POLR2L, AMH, PRKRIP1, SEC24A, PTX3, WSB2, CAMKK2, LRRFIP1, FPGT, UBE2H, PTGES3, RFC5, GUCY1A1, LLGL2, H1-2, CPOX, FAM110B, GYS1, KPNA2, PHKA2, HAS1, PDK1, SDC1, HPN, MAGEA3, ALDOC, OSBPL8, SOX4, CDC34, NXF1, COPB1, SLC25A5, PPFIA3, CKAP4, SS18L1, NUCB2, SHC1, AMACR, DYRK2, CDK10, SNRPE, NDUFS8, SELENBP1, SLC1A2, NKTR, PCK1, CDK19, RAB6A, NDUFS6, PODXL, DCAF7, CPS1, F13A1, ADGRF5, YWHAH, RIT1, C6, DPM1, GEM, EIF3E, MAFF, CHI3L1, BICD1, BIRC3, MCCC2, PMS2, BRD2, PRRC1, HOMER3, TSPYL4, ATP2C1, STAT3, RAMP1, HNRNPA3, STK11, POLD1, CPB1, PTP4A1, CEL, LIMS1, TOP2A, AK4, CKAP2, AURKA, LARS2, TOMM70, SLC5A6, ZNF205, SELL, SLC19A2, OLFML2B, RPS6KA3, IGFBP1, COL1A2, STT3A, GPR37, SLC25A1, RRS1, RAC1, YBX3, YTHDC1, PGC, NFYA, MEGF8, POU2AF1, TP53BP1, SFTPB, DHCR24, CGA, TOP1, ATP5ME, AP3S1, TFRC, RBBP6, PLAAT4, COL1A1, RSRC2, PRKAR2A, HK2, PTPRS, TFAP2B, GAGE7, CPSF1, CTRB1, COX20, THY1, TAF10, ATXN2L, WIPF2, MAPK8IP3, HSD17B4, PIK3CA, EIF2S3, TRA2A, PIK3R1, GPRC5A, NRDC, IMPA2, AGT, CLK2, ZC3HAV1, CDKN3, P4HA2, MAP3K13, NALF2, SCNN1B, ZNF160, MRPL3, TNK2, IAH1, HSP90B1, ADH1B, FAM13A, ADAM17, SOX3, ZNF324, ORC2, TK1, BOP1, FCN3, NFKBIA, MEN1, ME1, TM4SF1, HSD17B1, ASL, TNPO3, MALL, MZF1, EMX2, CYP2A7, DEGS1, TUBG1, EPB41L3, UGCG, MYO10, DUSP9, ABCC5, BTG1, POLR1F, MDH1, SNAPC3, MAST4, FSCN1, TRAPPC8, UBE2C, HACD2, CTAG2, PSMC6, GNG7, TPP1, APOM, ADGRG6, HEBP2, POM121, AR, GNB2, NCOA3, HNRNPA1, VAPA, IMPDH1, VTN, UPF1, FADS1, RFC2, CPE, ANGPT2, IGFBP3, TRIP13, MBD3, CD200, CDA, RFC4, SNRNP70, YKT6, INSR, IDUA, PCBP2, KMT2A, TNFAIP8, XBP1, MAZ, ZNF345, RPL36A, SSX3, EEF1A2, CPNE3, MLEC, CBR4, ATP2B1, PLA2G7, CTSD, PHLDA1, CYBA, ZNF91, MPC2, ACTR2, CHPF, FADS3, VTI1B, WNT5A, UQCRB, APOE, S100A8, NPIPB3, ATP6V0E2, TERF1, SUB1, POLR2J, SLC29A1, RYK, SRSF4, MTHFD2, PSMA3, RPA3, RTN4, CSTA, PLSCR1, HLX, GYPA, SLC31A1, MKRN1, H3C4, LAPTM4B, NBN, RGS2, TFAP2A, HSF4, EIF4G3, PGAM1, MAP3K11, TAF4, AP1B1, EFNA1, PDK3, DRAP1, TSPAN5, KLK6, BBX, COPB2, ADGRL1, ETFA, RGS16, GGCT, LUM, NCLN, HNRNPK, VGLL4, MED13L, PIEZO1, DDX10, UTP18, ODC1, STIP1, PFKL, SPOP, UBE2G2, ITGAD, BNIP3, DMTF1, KIF14, NFATC2IP, PIM2, MAP4K4, LMNB1, APOH, P4HB, TRAM1, ATP5MC1, UTP25, HSPA6, CCT6A, XPO6, TBL2, GOLGA2, HMMR, N4BP2L1, PCDHGA12, PTMA, TMED2, NR2C2, ZNF264, SUMO4, FOLH1, RAD21, PRPSAP1, ONECUT2, ATR, DDX17, FXR1, SPPL2B, MYT1, DSP, ACBD3, PUM3, CBX4, SERPINE1, SPAG9, PITX1, IFRD1, SERPINA3, PLG, TRRAP, APOC1, YIF1A, PKP3, CDKN2A, NGFR, FTL, S100A7, DNMT1, WWC1, MAGEA12, CDK2AP2, RASSF7, TSPAN8, UNC119, LSM3, SF3B3, EZH2, NCAPH2, ERG28, AGRN, SLC1A7, RUNDC3B, KCNQ2, SCP2, CD36, ACTN4, IL2RG, PRDX4, CASP4, SF3B2, ACTL6A, NFIC, LRRC37A3, BRD4, SLC26A3, ATP6V1C1, NPC1, SSBP1, RNF44, MSMO1, UQCRH, RPL35, ARHGAP35, HMGB1, UCKL1, CDK16, FOXD1, CCNI, TUBB2A, RPS4Y1, NBEAL2, CD84, SLC4A1, RAI14, BRF1, AKR1C3, COX7B, CSNK1G2, ACSL1, HBA1, SNRPF, ATP6V1F, USP22, HAVCR1, ALCAM, VCAN, LYN, RPN1, RRM1, MXI1, SOD2, YWHAB, CCNA2, CREB3L2, MFN1, EPHA4, MRPL23, ALDH3B2, SEC13, MLLT11, LRRC37A, FGF3, DENND4B, TFIP11, POU2F1, SHC2, TIE1, WWP1, SRP19, EEF1D, PPARG, TAF7, CP, SNRPD3, MMP9, MAP2K3, CDHR1, SMYD2, BASP1, FKBP4, HPGD, FLT4, CAPN7, ARHGEF2, WASF1, CHD1, SLC26A2, PLA2G10, KDM5A, CCT2, ZNF117, TOMM40, TENT4A, CAMTA1, GOT1, PLOD2, SMN1, LRRC32, CYC1, PCK2, GNG11, NDRG1, LASP1, DESI1, CCNE2, COX17, PRPS2, PRRC2C, P4HA1, KLK2, FCGR3B, CLK1, FOXM1, SEL1L, RALA, PICALM, F2, NUCLEOLIN, COL9A3, WDR18, E2F2, PDLIM5, GPX3, MORC2, GOLGA4, COX6B1, CNIH1, ATXN2, EFNB2, MSH6, IL1A, THOC5, F12, STC1, ALPL, TBC1D8, EPCAM, IBSP, LHX2, MATCAP2, IL4, CDK2AP1, B4GALT4, SDC2, VEGFC, GPD1, XPO1, EXOC7, DYNLL1, ZNF354A, SLPI, WNK1, PFKP, HSP90AA1, NAMPT, GFPT1, H2BC21, ACP5, AHSA1, C5orf15, MAGEA4, HSF1, GAGE1, IFI16, SRM, EIF4G1, MEST, ENPP1, FASN, CCT5, GTF3A, PECAM1, MBOAT2, PCLAF, JAG2, APP, PAICS, NUDT1, SELENOP, TUBA1B, SERPINE2, UBE2E1, NCK2, HSPE1, CLDN7, GAGE12I, GAGE6, FABP1, CXCR4, TAL1, CAPZB, FGB, PTBP1, TGM2, ARPC2, MMP12, SGTA, PPIB, IRF7, DGKZ, SPINK1, GANAB, USF2, DBI, SLC7A5, CNOT3, HELZ, FNBP1L, TRAP1, VDAC1, TMEM259, CEP43, ASNS, BLVRA, CYP2E1, CDC37, BLM, KLF10, TIMP1, LAMB1, VEGFA, AGO2, FDFT1, RPL27A, ZNF146, SIX1, POLR2E, CKS2, PPP2CA, MDH2, STK3, KRT19, COL6A3, LAPTM5, GCKR, MGLL, CYCS, TPD52L2, SMAD1, STX3, PNPLA6, ERH, FGG, BHLHE40, MAGEA1, MARCKSL1, TAX1BP1, HOXC6, KLK7, H2AC8, MPHOSPH6, HSPA4, GPC3, TKT, RDX, DDIT4, SRGN, GSTA2, H4C16, SERPINA1, RHOQ, COPS5, SCRIB, SEC61G, RXYLT1, PALM2AKAP2, POP5, CAND1, MMP10, DEPP1, C6orf62, CENPF, MMUT, MYO1B, THBS2, AP2B1, MAPK14, GNG10, AFF1, PSPH, EIF2B2, LAGE3, ATP5F1B, SAT1, YTHDF3, FABP7, UGT1A4, OTUD4, RUVBL2, SMCHD1, CHST1, MICAL3, MAGEA2B, OXSR1, LRRC15, MYCBP2, AP2M1, TECPR2, NF2, HSD17B2, SLC39A14, IGFBP4, INPPL1, UBE2L6, NIPBL, CEBPB, PLIN2, PLCH1, SDHC, LDHA, CYB5R3, LRBA, BNIP3L, COX6A1, NDC80, POR, WHAMM, RGL2, AADAC, EIF4A2, DFFA, RANGAP1, AKR1C1, EIF3I, MED1, USP10, GC, PLK1, FASTK, FAM171A1, PRKAR2B, EML2, CRIP2, G0S2, HABP2, ATP1B3, EPM2AIP1, KCNC1, ACLY, H2AX, PPIA, H2AC6, CRP, LILRB3, ACYP1, GCA, CAMTA2, IFT25, ARL4A, HAX1, COL4A2, H2BC5, PEA15, TOB2, CGGBP1, RNASE1, BZW1, HBG1, H3C10, DNAJA1, ENG, DLC1, CD24, WSB1, NID1, HMGN1, CDS1, GRK3, CELSR3, PNP, SRSF7, PCNT, SLC16A1, OGT, RUSC1, ARG1, SERPINI1, PPAT, GNA15, TMEM97, ZC3H14, SFPQ, RBM14, NDUFS1, BHMT, ARL6IP1, PLPP1, HNRNPAB, GTF2H5, CPSF4, SUPT20H, FSTL3, CLDN5, PTGIR, CCNB1, LPCAT1, FGA, ALAS2, SQLE, CSE1L, ADM, H1-10, BSG, CEBPG, E2F3, TTK, UNC13B, AP3D1, EIF3B, MRPL12, PDX1, CLBA1, HSPD1, FN1, CFH, G3BP1, DDX39A, PRMT1, TMCC1, SLC36A1, PRDX1, MT1G, UAP1, YES1, GOLGA3, MDK, DUT, MKI67, P2RX4, PRAME, IDH1, TXNIP, AK1, TSPO, LDAF1, AP1S2, USP7, HMOX1, NKX2-2, THOC1, PKN1, DIDO1, PLEKHG3, SSX5, FOSL2, IGL, LRP6, RIPK2, RPL24, NPY, CYFIP2, MPHOSPH10, UBXN7, UBA2, TNPO1, PDCD6, PTPA, SPP1, PPP6R1, GNAS, COL3A1, SOD1, MACROH2A1, HMGCS1, HIVEP2, MVD, DNAJC2, YWHAE, MBD4, CCND1, HNRNPC, PAK4, ARF4, SLC5A3, S100A9, KARS1, TMED9, HBD, PIP, ST6GAL1, PLXND1, PLS3, PARVB, TRIO, RPL30, ARFGEF1, CLEC3B, PXN, CBX3, COL5A2, DUSP8, DHCR7, WNT4, TRIM25, DEFA1, SERPINB4, ZNF124, EXT1, UGT2B7, RAB2A, LOX, H2BC12, HOXA5, MYRF, STRAP, TARP, TSC22D4, GPNMB, GAPDH, RNF144A, CALU, DHODH, VLDLR, RAD23B, CXADR, DIAPH1, KLHL9, SRRM2, IFITM3, UBE2E3, DNAJB1, FEN1, KIR2DL3, RBM10, GMPS, TGM4, RRAS2, SRPK2, FDPS, AUTS2, TNFSF10, COL4A1, HPRT1, UBFD1, SLC39A8, RAD23A, AQP4, MAP3K9, LPXN, MARK3, ALG8, BRAF, GGH, TULP2, ALDOA, TOX3, HSPA13, PYCR1, GUCY1B1, EIF4A1, POLB, SDCBP, TRIM66, PLPBP, ATG12, SRSF9, NUPR1, MXD4, RMND5A, OCLN, CEBPZ, PSME2, LPIN1, GRB2, PTTG1, UBE2D2, DOCK4, SLC16A6, APOC2, PTPRR, MARCKS, RALY, FAM131A, PFN2, RRP7A, RPL37, B4GALT2, KRT10, HIF1A, MAGED1, CFHR1, SLC3A2, MLXIP, FYN, SEMA6A, SNRPG, LILRB4, PAPOLA, EPS8, ATF4, RRAGD, ZMYND8, GPI, TDG, ZBTB7A, RBFOX2, CANX, OAZ1, HSPA4L, SASH1, CD163, CHST2, PCLO, SEC61A1, UBN1, GRB10, PPP1R3D, NDUFAB1, PPP2R5E, RASA2, UBXN4, GABARAPL1, CENPA, CDC20, CRYAB, NME1, PDE2A, RELN, HIPK2, U2AF1, SKAP2, CA12, BMP2K, SEC61B, AKAP1, AGR2, TYRO3, LRP5, PKN2, EIF3H, CGREF1, VWF, APOA1, LEPROT, CYP1B1, DYNLT3, SMAD5, HNRNPA0, HNRNPA2B1, CITED2, IMPA1, SYPL1, CELF1, THRB, DDC, PNN, LIG3, KRT1, NCBP1, RBBP5, EBNA1BP2, RIDA, DNAJB6, PABPN1, ELOC, TNFAIP2, SPARC, SLC7A6, HSPA5, COPA, SAFB2, CEP350, CDKL1, MCAM, PRKAB2, CASP6, EFEMP1, APCS, NDUFC1, ELOVL2, CLCN2, CD79A, WDR73, APOB, MTFR1, AP1G1, GLUL, PDIA4, NKRF, COL11A1, CAPZA1, H4C3, H2AZ2, GOT2, CPVL, HBB, AKR7A3, PAPSS2, TBL1X, DGAT1, MTSS1, BPTF, USP8, DAD1, TRPV6, POLR2H, ZFR2, PSMD3, ICAM2, H4C13, NRGN, MICB, CCL20, HBE1, MTF2, MAPK8IP1, SULT1A1, CORO2B, DAPK3, OLFM1, PHF8, POLD2, MNX1, GADD45G, CTSC, NDUFB1, PLOD3, TMEM123, ATF5, RAP1GDS1, EMC2, ALDH4A1, IL1R2, GATA2, DUSP6, HSPA2, NOP2, SSX4, MAOA, PHF21A, MTMR11, UGT8, HNRNPR, ATP10B, TMSB10, MCM7, TPX2, PARP1, GAGE4, GAMT, NME2, RECQL, SLC16A3, ARL1, GP1BB, CALM3, SNAPC1, LSR, SERP1, SFN, TPD52, OGFR, HSPA1A, MAPK12, PABPC1, CEBPD, SLC22A3, SPAG8, BMP2, CD68, SCAF11, TPI1, H2AC18, UBQLN2, FAM234B, KHDRBS3, BCL6, SP110, IGF1R, SEC22B, RBP4, PRKCI, EIF1AX, FGL1, FKBP5, HSBP1, KRR1, ARPC1B, ATP6V0C, ATIC, UQCRQ, NUP210, SLC39A7, PEG10, FOXO3, COPS7A, KLHDC3, CDC6, ARPC1A, GRAMD4, KRIT1, TTR, KDM3A, TPST2, HS3ST1, SYNJ2, SLC27A2, POSTN, CYP2B6, SRGAP2, PCCB, PHLDA2, DNAJB2, INHBB, EIF3M, ZNF141, CCNT1, TARS1, TYMP, NNT, SLCO2B1, PPIG, IL7R, ZDHHC18, IGF2BP3, ACSM1, EGFR, PPP3CA, TFPI, CTNNAL1

Column: 1471-2105-12-438-S4.XLSX-Sheet1-Unnamed_13
Genes (1560): IFIT1, LHFPL2, TMEM47, ACAA2, TMEM268, HAAO, CX3CR1, KRT4, SPTAN1, UGDH, PDE4D, RPS2, FGFR2, RRAGA, ARHGDIB, FST, ZNF32, APOL1, PNRC1, CH25H, CXCL6, VCAM1, KIF5C, LARP4B, LAMTOR5, TLN1, CDK8, GRN, PLAT, CST7, CST3, FLII, EPB41L1, TRDMT1, TIMP3, TFF1, MOB1A, FBLN5, EXPH5, EFR3A, ASS1, C3AR1, GAS6, PDLIM1, ARF5, YME1L1, ST13, STK24, CDC14A, GEMIN4, CRIM1, MTMR6, TTC9, CHN2, SLK, GATM, UPF3A, TNNC1, ITGA5, PNISR, IGBP1, TAB2, SART1, TRIM26, ILK, ATXN1, PFN1, SRSF3, LARP7, CNN1, CALD1, CTSH, IER3, ADH5, GDE1, GSAP, LSR, CCL19, GOLGB1, PTGER2, KRT8, RNASE6, ASMTL, MGP, GP9, ANK3, SLITRK5, NFX1, SPOCK3, ALDH1A2, DOP1B, DSTN, ACVR1, SLC26A4, CXCR6, RPS4Y1, MICU2, PTTG1IP, POU4F1, PLAAT3, COX7B, PI15, MXRA8, WFDC2, HLA-B, CLDN3, FIBP, LUM, PHB2, UPK3A, MSN, DOLK, ECI1, RNPEP, CPA3, SSBP2, KLF5, IDO1, NDUFB8, TGM4, KIFBP, REV3L, OMD, DAG1, ITGB3BP, SLC25A3, PRKD1, CD9, BTBD3, PHGDH, CD2, GSTM1, PDE8B, GJB1, ATP5F1C, S100A12, TIPARP, DBI, MT1B, HLA-DRB1, ATP6V0E1, VAMP7, BTF3, GOT2, KRT19, HCLS1, HSD11B1, NEU1, TES, UQCRC1, CRYGD, GNMT, APLP2, NR2F1, ESD, TBCB, EEF1A1, KRT7, CYLD, APOD, WDR7, TAC1, MVP, PPP2CB, ATXN10, ERCC3, CEP162, GATA3, H2BC13, RPL9, IGF1, EIF2AK2, GHR, RPL31, THBS4, EEF2, GABARAP, SECISBP2L, RRAS, KIF5A, SUSD6, NOLC1, TECR, RTL8C, CYB5R1, NBL1, LY6D, RPL23, F3, AGA, ACTB, TPM1, PSMA6, FCER1A, CST1, SPRY2, GLOD4, PLPP3, EPHX2, GPM6B, P2RY14, SNAPC5, MYOC, FLRT2, PYGB, EFHD1, CLDN10, HLA-DRA, SRF, THEMIS2, C1S, SSPN, LYSET, LTBP4, ENTREP1, CA3, ERGIC3, ZBTB5, TNFAIP3, CCL2, CXCL3, TRIM37, STXBP2, DNA2, RPS14, DPP4, SYNM, CALM2, NECTIN3, IDI1, RND3, TRIB1, MFAP1, CETN3, PTMS, VWA5A, BUB3, C4A, MFGE8, PDLIM4, CRYAB, TMEM187, DAZAP2, OLFM4, LAMP1, HEPH, ADIPOR2, HLA-G, DDX3Y, ZKSCAN7, CDC42EP3, STXBP3, PRSS8, ZNF75D, CTSW, KDM5D, SIK1, NMI, LONP2, SETBP1, ACTA2, IGFBP7, TACC1, ACYP2, ZFYVE16, GNB1, PCSK6, IQSEC1, SH3BGR, GDI2, TCEAL4, ASAH1, PTGS1, RPS17, ANXA5, CDH16, EID1, RGS1, RPS3A, DNMBP, ABCA8, RPLP1, TMX4, ZNF250, PPP1R12B, CIRBP, COX6B1, SMARCA1, IDH3G, RPL18A, DSG1, H2BC21, CDK11B, PIK3C2B, PBX1, MAN1C1, TPM2, MACF1, SPRY1, MOB4, BMPR1A, LAMA4, GYG1, RPS23, ARHGEF17, TUFM, CLIC4, PROP1, CXCL12, SORBS2, C1QBP, ARHGEF6, PYROXD1, AGTR1, ATP11B, IGFBP4, ORM1, P2RX1, ISG15, ZNF217, MOXD1, LITAF, STAT6, NEK7, TDP2, IGFBP2, PSMD7, MGMT, PLXNB1, ACSL3, CBX7, NR2F2, MFAP3L, KRT14, RHOA, PTPN22, MMP2, ZFP36, HNMT, PFKM, GPR37L1, PLPP1, SLC12A2, HOMER2, APOBEC3G, AGR2, AZGP1, RPA1, HNRNPH2, GULP1, EML1, TARP, DHRS3, PGRMC1, COL4A5, PLN, STEAP1, SEC23A, JCHAIN, U2SURP, HLA-DPB1, GPRASP1, PALLD, LTA4H, KANK1, PLP2, LGALS3, PDCD4, ANXA1, DUSP4, TUBGCP3, UFL1, AUH, GSTT1, CSNK2B, DCLK1, GPS2, AP3B1, AKAP11, DSG2, RAB9A, SMPDL3A, EIF4B, SCGB2A1, VAMP3, SUPT4H1, GTF2A1L, TYROBP, PLD3, PPM1B, ZNF365, PLAGL1, PLTP, NEO1, EIF3G, MEP1A, CCL4, UBE4A, RPS9, SIAH1, ENPP2, ETV5, BARX2, COBLL1, RANBP6, KCND3, HDAC9, MDK, GLB1L2, EFS, CDC16, LRPPRC, PRCP, PRKCZ, NDUFS7, TST, ARHGAP8, PSMB4, DDX3X, ADD3, GSTO1, NDUFAF3, COL4A6, BDKRB2, PRKRA, BTG2, S100A10, SULT2B1, KIAA0232, DDX1, RARRES1, MORF4L2, CD1A, LGMN, DPYSL2, RPS11, SARAF, PI3, CD302, GUSB, SFRP1, LDLRAD4, MAN2B2, PDLIM3, ERBB2, RNF10, SLC1A5, AOX1, JAK2, GPSM2, ANKRD17, ALDH3A2, DDAH2, NPTN, NQO1, LTBP1, SSR4, DDB2, RNF6, ID3, AHCYL2, PJA2, ACP1, DUSP5, HAO1, PTPRN2, CD55, SPARCL1, RNASE4, FNDC3A, ID1, HAT1, DGCR6, SLC35A3, COL16A1, NAGPA, GAA, TDRD3, HLA-DMA, MX1, PEX11B, ATP5PO, BECN1, MYL12B, FBL, MALL, RGPD8, TREX1, LGALS2, SRSF5, TRAF3IP2, GREB1, CXCL13, DUSP1, RPN2, KCNN4, CSRP2, ACOT2, DPYSL3, NDUFS4, BAG1, SLC20A2, SCHIP1, SLC35A1, MAFF, EIF3A, DYNLT1, CCND2, HLA-A, LSP1, SPTLC1, FAM171A1, CAPNS1, FMO3, CLIC1, FAU, DIO2, DDR1, TRIM2, PDHB, PRIM2, CYP1B1, RWDD2A, SULF1, FOS, SORBS3, HLA-DRB5, VAMP8, SORD, BTD, ARL6IP5, CLSTN1, ENTPD4, RPL10, LPAR1, RPL4, PLAAT4, RPS10, CLDN8, TCIRG1, PRRX1, FADS2, STX8, GOLGA8A, MT1E, GLO1, APOBEC3C, EGR2, GABRG3, TMSB15A, ZMIZ1, SVIL, ACKR1, GSTP1, SLC4A4, RBMX, AHCY, SNRNP40, UBD, ETF1, GADD45B, PRUNE2, PSMD5, DYNC1I2, TM9SF2, IQGAP1, IFITM1, CREB3, ID4, SERINC1, CNN3, FUBP3, TSC22D3, PDHA2, LTN1, FAT1, GABRP, FGF13, ANKRD46, RPL12, SPOCK1, LRPAP1, CCZ1B, PSMB8, CPEB3, RABAC1, IFI44, RHOB, PBXIP1, ZBTB20, CCN2, HDAC1, TUBA4A, GDF15, GSTA4, ATP1A2, CXCL10, COCH, UGT1A3, UGT1A6, ACTR3, ZNF423, ADH7, VPS26A, FLNC, FCGRT, RPL15, AMOTL2, KLRB1, CYP11B2, FAM149A, SCRN1, MS4A2, PPWD1, FBXO9, FHL1, RPL29, RTCB, COL9A2, TXNRD2, PIKFYVE, TIA1, PGM1, PROM1, RERE, IFNGR1, UROD, MAGED2, EPHB6, FMO1, TLE5, FGFR3, ADNP, TRIB2, ATP9A, TSTD2, MTMR1, TRPC1, RPS4X, BST2, NUMA1, SRSF6, PKIG, PLS1, ELOVL2, SOX13, PCOLCE, ACTC1, YWHAQ, MOAP1, G3BP2, ROCK1, NCALD, HSPG2, MPPED2, KIF2A, ENTREP2, ODC1, IL1R1, CNTNAP2, RGS9, NCOA4, LALBA, AHNAK, ATP2A3, PLA2G4A, KYAT3, C1R, ERG, PEX2, DCUN1D4, CBFA2T2, FOXF2, ACY1, FKBP1A, RARRES2, ATP12A, KLF9, LY9, LRBA, RBPJ, APPBP2, NFIL3, CHRDL1, AFG3L2, OCRL, ISL1, PSCA, ABCC10, ARHGAP25, LY75, PCCA, ISLR, KRT18, NPC2, ZNF157, ARMCX2, SNRPB, ALDH1A1, UGT1A1, GFUS, FLNA, PMP22, RNH1, TUSC3, UBA1, SET, TUBB4B, CD63, MIA3, SCG5, DES, EMP3, LAMA5, GAS1, PCSK5, EGR3, HES1, SPATA31A3, PLPP2, USP33, ITPR1, PTPRA, MYH2, MAPK7, VPS52, CREBL2, CYTH2, GLUD1, IFIT3, VSTM4, NAAA, RPL38, LAMB2, S100A11, NCSTN, SCGB1A1, ITGBL1, SERPINB1, ICAM1, CDK14, PIP5K1C, SCGN, ANXA11, ATP8A1, MEF2A, SC5D, ZSWIM8, ANPEP, IDH3B, RGS2, GLRX, GGPS1, VEGFB, SIGMAR1, ROCK2, GJA1, WAPL, VWA8, ADARB1, ARMC6, CYP27A1, SOD3, E2F6, UPK1A, PSIP1, RPL17, TAPBP, VPS13D, OS9, ANGPTL2, SKIC3, NR4A3, CREG1, TMPRSS2, PEX7, GLI1, RORB, CTSA, ADAMTSL3, PDE4B, CAP2, PPP1R7, THSD7A, GSS, UCHL1, ALDH3A1, WASHC2C, BCKDHA, PCBP1, PER1, SS18, ACTA1, ITM2B, AMY2B, MGA, PLA2G4C, EHBP1, CRYZ, G6PD, JRKL, LSM14A, FRMD4B, TNFRSF14, PHYH, NLGN4Y, MEIS2, CACNA1H, TSPYL1, RPL28, ITM2A, SERPING1, UCHL3, FKBP1B, WDR43, CXCL11, STOM, PKP1, CSRP1, TMEM87A, KRT17, EYA2, BLOC1S1, RPS15A, PIGR, CEACAM1, OSR2, POLR2F, NR3C2, TNC, TCF21, JAG1, LCP1, COL6A2, ATF3, CTNND1, LAMB3, POU2F3, CD247, TGFB1I1, MYOF, LAMC2, WBP1L, RDH11, MTUS1, PRNP, SRP9, FOXO1, GSTM3, OR2F1, NEDD4, RLN2, LGALS3BP, CLIP3, KCNG1, KRT15, CD96, COL15A1, LILRB1, INPP1, SPRR1B, ZNF185, DARS1, YIPF1, TOM1L1, RASA1, TAGLN, COMP, IER2, FKBP9, HDLBP, ENC1, NCAPD3, ACADSB, KAT5, GRHPR, EXOSC8, S100P, RRAD, PPT1, PSAP, PDS5A, IMPDH2, SMTN, SEC63, NEFH, ALAS1, GFPT2, MYLK, PIBF1, H2AC18, CADM1, RPSA, STX4, PDZRN3, PSMB6, EIF1, MSMB, DHCR24, HINT1, PPP1R12A, ACO2, GALC, ANXA7, CEP164, WWOX, NARS1, PDE8A, MGST3, COX5A, ETS2, LDOC1, RAMP1, POLR3G, GADD45G, POGZ, LSM5, CTBS, ABCD3, EGR1, RGS5, EIF3K, UTRN, ID2, GGT1, GZMK, STAM, BICRAL, BTN3A3, PITPNB, SLC25A12, SYNE1, BLNK, PGAP1, ADRB2, ATOX1, TAX1BP3, PTPRK, ATP7B, SCNN1D, PCBD1, MFAP4, AKR1B1, RTF1, HOXB13, TBC1D9, TRIM13, SCCPDH, UBR4, GPX4, HLA-E, PTGDS, KCNMB1, ZCCHC24, HNRNPA3, ZNF451, CACNA1D, GLT8D1, PSMB9, KRT13, DKK1, SERPINB6, FHL2, MRPL49, B3GALT4, H1-0, NAGLU, WWTR1, LTF, EPHX1, STX12, CD69, ZMYM4, ADGRA3, ECM2, PIP5K1B, LDHB, CKB, CD74, ALDH1A3, FOXA1, UQCRFS1, FOSB, LOXL1, HBM, CCDC69, RPS12, COL6A3, NELL2, SPG11, ACAA1, PTGIS, NEDD4L, MT2A, UBA7, MAF, MMP7, ATP5MG, PHKB, ORC3, VPS13B, PRR4, COX7A1, GEM, CUX2, TP63, BAG2, NR4A1, MT1A, SDHB, ABCC4, C1orf21, GCFC2, TPT1, ATP1B1, CES1, MT1X, BMERB1, CD38, PLAC8, TCTN3, FNTA, SCEL, FBLN1, PPL, FXYD1, ASTN2, MMP1, FILIP1L, RPL11, MRPS27, SH3GLB1, GLRB, HEXIM1, VBP1, GPD1L, RPL3, ROR2, ZNF133, TTC28, AQP3, PFDN4, SOX9, CDC42BPA, OAT, ZHX2, ATP10D, FZD7, NEUROD1, BIN1, CTF1, C1QB, AKAP8, URI1, SPEG, SORL1, HSF2, PFDN5, DENND2B, TRIM29, CD27, HADHA, HLA-DQB1, TSNAX, FERMT2, RGL1, TGFBI, MID1, PAM, PPM1H, ECH1, CPQ, ZBTB18, CXCL2, SLC2A4, WDR1, DCAF8, NREP, CYP3A5, LSAMP, MEIS1, RBM5, MBNL1, DLG5, ANG, DOCK1, RBP1, SPAG7, SRGN, KLK11, TRIP10, TMBIM6, COL4A2, BMP4, CD37, WIF1, TSPO, SERPINI1, RSAD2, PPP3CB, HLA-DPA1, SLIT2, CCL3, PPP1R15A, MT1F, BIK, PSMA3, PENK, FAM168B, TFF3, XBP1, PEX19, IL6ST, SH3BGRL, ARFIP2, TOB1, SH3BP5, TAOK3, STOML2, MTMR3, ZNF254, DDHD2, H3-3A, IMP4, SELE, NINL, HECTD4, PTN, CRYM, LDB3, GLUD2, TCTA, UTP14C, NT5E, NFE2L1, MAD2L1BP, ATP5F1A, PLCB1, FNBP1, DUSP2, PCP4, FAM107A, IQGAP2, STAC, MECP2, GRIA2, PRSS23, PLA2G7, FXYD3, DMD, RPL39L, ITGB4, CCSER2, S1PR2, KLF4, KDM1A, ITGA7, TARBP1, RABGAP1, AHNAK2, NAB1, METAP1, GABRE, CDYL, JUNB, MME, WHR1, CFB, NAA10, ILF2, TMT1A, CAST, KIF5B, GNG5, KLK2, DDTL, CCPG1, FOXC1, ROBO1, TPBG, LGALS1, PPM1F, SMAD7, DST, ZEB1, GPNMB, RBCK1, VIM, HTRA1, S100A3, PAFAH1B3, SLC35E2B, ZNF267, CAVIN1, TGM3, SATB1, TPM4, S100A2, RAB4A, C7, ITPA, PROS1, TM9SF4, PAQR3, AMT, SKP1, FBN1, SHOC2, CXCL9, MXRA7, TGIF1, CA11, RALGAPA1, VCL, PTP4A2, RIN2, RPS19, SEL1L3, PTPN13, DMXL1, IFI35, GSTT2, TLE2, CCL5, CDH1, WTAP, S100A4, NDN, EVI2B, VAMP2, GCNT1, PYGM, ATP6V1H, AOC3, APEX1, KBTBD11, PAMR1, PXDN, SHROOM2, SDF2, VIPR2, JUN, CD46, TOMM20, ERP29, HSPB6, VIPR1, ITPKB, DCTN3, HSD17B6, IL6, TM7SF2, SMAD4, YIPF3, HLA-F, ISCU, SF3A3, ZFP36L2, DESI2, ARHGEF7, TCEAL1, GPR135, WAS, IVNS1ABP, BCAT2, FOXF1, CORO1A, PRKACB, ETFB, ARB2A, MYL9, STARD13, RLN1, GALNT1, SYNGR2, COX7A2, ZZZ3, CAPG, TSC22D1, IRF9, COBL, AEBP1, POLD4, KCTD12, AGL, PRPF8, ALDH2, PARK7, HMGCS2, DNAJC16, MYC, RFPL3, SGMS1, ANXA4, CD3D, SLC2A3, RCAN2, REEP5, LIPA, CD151, HLA-DQA1, PDXDC1, SCNN1A, CCN1, ST18, ADIRF, MATN2, ITPR3, USP9Y, SNX3, CNPY3, TRIM22, H2BC14, SFN, C2CD2, MANBA, EDNRA, OGA, LRP10, NPY, RPL18, VSNL1, MB, ZNF76, PRDX3, LMO4, CXCL1, EEF1G, VILL, ADGRL2, RAB11A, COL13A1, CLDN7, GSN, MT1H, EIF3F, SLC39A6, GBP1, TWIST1, CRIP1, C4orf46, EIF3CL, DAP3, RCBTB2, ANXA3, PIM1, ACP3, FBP1, NSA2, BEX4, FUCA1, PEX3, MDFIC, ETHE1, SERHL2, MT1G, MAP3K4, LUZP1, ABHD14A, CDH3, RPS5, HOXA10, CTSF, DEFB1, POLB, FAN1, KLK3, NME4, TSPOAP1, R3HDM2, S100A13, CD58, PLA2G5, NT5C2, EIF4A3, ABLIM1, CD99, ARG2, ATP2C2, ING1, ALOX15B, UPK1B, PLP1, FCGBP, TMEM158, QDPR, DDOST, RPL10A, RPP38, CCK, AOPEP, SLC67A1, ACTG2, SEMA3C, MAOB, COQ2, NR4A2, R3HCC1, MCF2L, PER2, SMARCD3, GPR137B, ZMYND11, MYBPC1, PSMB10, MAGI2, TRAK2, CDK7, TSPAN1, DR1, SPINT1, NEB, TF, PDZK1IP1, CFD, FGFBP1, KLF6, RAB11FIP2, FEZ2, TPSAB1, SLC25A6, PLA2G2A, SPINK2, IRF6, CD52, HLA-DMB, CX3CL1, ECD, MIPEP, PABPC4, CLU, KLHL21, CORO2A, LOC102724197, CPNE1, DNALI1, ENPP4, FAM114A1, RNF41, FAM153A, TSPYL5, CDC42, ACTN1, FDX1, TBXAS1, EXTL2, GNE, ARID5B, ANXA8L1, IGFBP6, BCAS1, PSMB3, B2M, WFS1, LMOD1, DPYD, CSF1R, LRRC41, SRSF2, CD164, NAE1, HERPUD1, ALDH1B1, SLC30A9, FMOD, PRDX2, SLC43A1, POLR2I, ST6GAL1, RABGAP1L, PAGE4, KLK10, LMNA, AMD1, JADE2, PCDH8, SLC9A6, SURF1, ARHGEF10, MX2, ZNF415, SERPINB5, XRCC5, ZNF33B, IL32, DDX5, CILK1, SMPDL3B, MYH11, TAP1, CAPN2, SELENOW, ACTR1A, CDH11, NISCH, COMT, TSPAN8, LAMP2, RETREG3, TACSTD2, ME3, TGIF2, NAT1, AMELY, FAAH, ENTPD5, TBC1D4, RPL36AL, SLC15A2, RHOC, ADAM9, PUM2, DIAPH2, UBL3, SYF2, TNFSF10, SH3YL1, RPS6KA1, PARM1, PTGS2, CAV1, SERPINF1, LCN2, KRT5, PIN1, ENDOD1, KIF13B, EDRF1, VPS11, MCL1, MYL12A, MXRA5, CIB1, RPL41, BLTP1, TMEM59, POU2AF1, CCIN, BDH1, ESRRG, GABBR1, FGL2, FZD6, RNF114, MPZL2, ANP32A, EPS15, ZP2, TRIP6, SMARCA2, PCF11, LAMP3, LAPTM4A, EYA1, RBM3, ACADM, SRI, CCNG1, MAPK10, BAMBI
